Paper: PMC10628473
Gene lists read by software from the paper's tables and supplementary files (Rummagene). Names were converted to human gene symbols, whatever the organism studied; row order is not kept.

Column: Table_2.xlsx-Sheet1-Unnamed_27
Caption: name and “antiviral” as search terms. This generated a list of 107 genes ( **Supplemental Table 2**)  Click here for additional data file
Genes (13): BST2 GNB4 IFIT1 IFIT3 ISG15 ISG20 MLKL MSR1 NT5C3A RSAD2 TRIM21 USP18 ZBP1

Column: Table_2.xlsx-Sheet1-Unnamed_28
Caption: name and “antiviral” as search terms. This generated a list of 107 genes ( **Supplemental Table 2**)  Click here for additional data file
Genes (62): AIM2 BST2 CALHM6 CMPK2 DHX58 DTX3L EIF2AK2 EPSTI1 GBP2 GBP4 GBP5 GCH1 GNB4 HERC6 IFI35 IFI44 IFIH1 IFIT1 IFIT2 IFIT3 IRF7 ISG15 ISG20 JAK2 MOV10 MX1 MX2 NCOA7 NLRC5 NMI NOD1 NT5C3A PARP10 PARP11 PARP12 PARP14 PARP9 PELI1 PML PSMB8 PSMB9 PSME2 RIGI RIPK2 RSAD2 RTP4 SAMD9L SAMHD1 SOCS1 SP100 SP140 TAP1 TAP2 TLR3 TRIM21 TRIM26 TRIM56 UBA7 USP18 XAF1 XRN1 ZBP1
